Paper: PMC3772929
Gene lists read by software from the paper's tables and supplementary files (Rummagene). Names were converted to human gene symbols, whatever the organism studied; row order is not kept.

Column: pone.0074283.s002.xls-OC_regulations-Unnamed_26
Caption: (fold change greater than1.5, Benjamini-Hochberg multiple testing corrected p-value (BH-p-value) < 0.01) appear in **Table S2**  GEMA BH corrected COE. (XLS)  Click here for additional data file
Genes (23): ANKMY2 APP ASPM CENPE CWF19L1 IGFBP1 KDM2A LAMP5 MARCHF7 NOL11 PHACTR4 PON2 PPP1R21 PRPF40B PSMD14 PTPN3 RNF121 SLC45A1 SMAD6 TMC6 TNPO2 TRPV2 ZFAND6

Column: pone.0074283.s002.xls-OC_regulations-Unnamed_30
Caption: (fold change greater than1.5, Benjamini-Hochberg multiple testing corrected p-value (BH-p-value) < 0.01) appear in **Table S2**  GEMA BH corrected COE. (XLS)  Click here for additional data file
Genes (24): ANKMY2 APP ASPM CENPE CWF19L1 DCDC1 IGFBP1 KDM2A LAMP5 MARCHF7 NOL11 PHACTR4 PON2 PPP1R21 PRPF40B PSMD14 PTPN3 RNF121 SLC45A1 SMAD6 TMC6 TNPO2 TRPV2 ZFAND6

Column: pone.0074283.s002.xls-EC_regulations-Unnamed_26
Caption: (fold change greater than1.5, Benjamini-Hochberg multiple testing corrected p-value (BH-p-value) < 0.01) appear in **Table S2**  GEMA BH corrected COE. (XLS)  Click here for additional data file
Genes (493): ABHD14A-ACY1 ABHD3 ACAT2 ACER3 ACSL4 ACY3 ADAM9 ADIPOR1 AFTPH AGMAT AHCYL2 AHRR AIFM2 AKIRIN2 AKR1C4 ALDH1A3 ALDH1B1 ALDH9A1 ALDOC ALKBH7 AMER1 ANAPC16 ANGPTL3 ANGPTL8 ANKS1B APOA4 APOH ARCN1 ARF3 ARF4 ARF5 ARL6IP1 ARL8B ARMH3 ASB4 ATPAF1 ATXN7L1 AUNIP AURKA AVPI1 AXL BAD BAZ1B BAZ2A BBC3 BCAT2 BCL2L11 BCLAF1 BHLHE40 BLOC1S5 BOLA3 BRCA1 BRPF1 BUD31 C1orf198 C20orf96 C3orf62 C8A CALCOCO2 CALM3 CCNB2 CCNT1 CD3D CD55 CD99 CDC25B CDCA2 CDCA5 CDKN3 CENPA CENPE CENPN CERT1 CETN2 CHAF1A CHMP2A CHMP4B CHP1 CHTF8 CHURC1-FNTB CLIC3 CLK1 CLU CMPK1 COL2A1 COMMD7 COPRS COPS8 CORO2A COX11 COX7A2L CPN2 CPPED1 CRIP1 CSTF2 CTNNB1 CTSB CTSH CXCL3 CXCR6 CYC1 CYLC1 CYP51A1 DAG1 DCXR DDAH1 DDIT4 DDX54 DEK DGAT1 DGAT2 DGKA DHCR7 DHDDS DIABLO DISP3 DKC1 DNAH12 DNAH14 DNAH2 DPEP1 DPM1 DUSP6 DUSP9 DYRK1A EBP EDN1 EGR4 EHBP1 EIF4A2 EIF4EBP1 EIF4EBP2 EIF5 ELAC2 ELF1 ELOF1 ELOVL6 ENDOG ERH ERLIN1 ESAM EXT1 F12 FABP1 FADD FAM162A FAM78A FAM8A1 FBLN1 FBXO6 FBXO7 FCGRT FHIP2A FLVCR2 FLYWCH1 FTO FZD4 GALNT2 GATD3 GCG GFOD2 GFPT1 GLYCTK GNAZ GNB2 GNE GNG5 GPX2 GPX4 GRID2 GRWD1 GSTA3 H1-0 H1-10 H2AZ2 H4C3 HADH HAGHL HAPLN3 HDAC4 HES6 HIC2 HIGD1A HINT1 HMGCR HMGCS1 HMOX1 HNRNPUL2 HPRT1 HPS1 HPX HS1BP3 HSPA5 HYOU1 ICA1L ICAM1 ID3 IDH2 IER3IP1 IGFBP1 IL17B IL17D IL22RA1 ILKAP IMP3 IMPDH2 IRF2BP1 ISOC1 ITGB3BP ITIH1 ITPR3 JDP2 KEAP1 KIF13B KIF20A KIF22 KIF2C KLF6 KLHL21 KNG1 KPNA2 KRT10 KRTAP1-5 LCN1 LGALS2 LIPA LIPH LMNB1 LOXL4 LRG1 LRMDA LRRTM4 LTAP1 LYPLAL1 MAGED1 MAGI2 MAP2K5 MAP3K11 MAPKAPK5 MBNL2 MCL1 MCM3 MDH1 MED4 MEOX1 METAP2 MGAT2 MICU1 MIDN MKI67 MMP15 MPC1 MPG MRFAP1 MRPL13 MRPL17 MRPL37 MRPS18A MRPS27 MSH3 MSH6 MSLN MSRB2 MTDH MTTP MVK MYH10 MYOG NANS NAP1L1 NCK2 NCKAP5 NDRG4 NDUFA6 NDUFV3 NEDD4 NFIL3 NHSL1 NINJ1 NIPA2 NLRP7 NMB NMBR NOB1 NOC3L NOS3 NPC2 NPEPPS NPM3 NPY2R NR2F6 NSDHL NUDT17 NUSAP1 NXT1 OAT OTUD6A P2RY8 PAIP2 PCLAF PCMT1 PCOLCE PCP4 PCSK9 PDCD4 PDGFA PER2 PGRMC1 PHGDH PI3 PIF1 PIK3R5 PIPOX PKMYT1 PNO1 POGK POLR2F POMGNT1 PP2D1 PPM1H PPP1CA PPP1CC PPP1R3C PPP2CA PPP3R1 PPT1 PRDX4 PRPF19 PRPF40B PRR19 PRR5 PSAP PSMA2 PTP4A2 PTPRM PUS7 QPRT RAB11FIP1 RABGAP1L RAD54L RALY RAP2A RBMX2 REEP4 RELN REXO4 RFX1 RHOT1 RILPL2 RIOX1 RNF14 RNF43 RPL8 RPS12 RPS13 RPS23 RPS24 RRM2 RSL1D1 RXYLT1 SACK1F SARAF SAXO5 SC5D SCAP SERF2 SERPINA1 SERPINA11 SERPINA5 SERPINA6 SERPINC1 SERPINF2 SINHCAF SIRPD SIRPG SIVA1 SKP2 SLA2 SLC1A4 SLC22A13 SLC25A1 SLC25A19 SLC26A8 SLC29A4 SLC30A3 SLC35D1 SLC37A4 SLC47A1 SLC66A2 SLC68A1 SMARCA1 SMARCC1 SMARCD2 SNCB SNTB1 SNX4 SOAT1 SOBP SP5 SPIN1 SPTLC2 SQLE SREBF2 SSNA1 ST3GAL6 STARD10 STAT3 STK35 STOM SUCLG1 SULT2A1 SUMF1 SURF4 SYAP1 SYNE4 TAAR5 TAX1BP1 TBC1D16 TBC1D8 TBX2 TCEA3 TCFL5 TERF1 TERF2IP TEX2 TEX26 TFDP1 TIGD4 TIMM13 TIMP1 TINAG TK1 TLCD3A TLE1 TLN2 TM7SF2 TMC6 TMED7 TMEM140 TMEM165 TMEM198 TMEM209 TMEM268 TNPO2 TOM1 TOMM22 TOP2A TOR3A TPGS2 TPRN TRAM2 TRAPPC3 TRIB3 TRIM4 TRIM44 TRIM52 TRMT10C TROAP TRPV2 TSC22D3 TSC22D4 TSEN34 TSEN54 TTLL4 TTR UAP1 UBAC2 UBE2R2 UPK2 VAPB VAT1 VCPIP1 VHL VPS4B WASF2 WDR5 WIPF3 WSB2 WWOX YWHAH YWHAQ ZBED11 ZC3H15 ZHX1 ZMYND19 ZNF174 ZNF221 ZNF248 ZNF273 ZNF274 ZNF830 ZNF90 ZWINT

Column: pone.0074283.s002.xls-EC_regulations-Unnamed_30
Caption: (fold change greater than1.5, Benjamini-Hochberg multiple testing corrected p-value (BH-p-value) < 0.01) appear in **Table S2**  GEMA BH corrected COE. (XLS)  Click here for additional data file
Genes (535): ABHD3 ACAT2 ACER3 ACOT1 ACSL4 ACSM2A ACY1 ACY3 ADAM9 ADIPOR1 AFTPH AGMAT AHCYL2 AIFM2 AKIRIN2 AKR1C4 ALDH1A3 ALDH1B1 ALDH9A1 ALDOC ALKBH7 AMER1 ANAPC16 ANGPTL3 ANKS1B APOA4 APOH ARCN1 ARF3 ARF4 ARF5 ARL6IP1 ARL8B ARMH3 ASB4 ATP1B3 ATPAF1 ATXN7L1 AUNIP AURKA AVPI1 AXL BAD BAZ1B BAZ2A BBC3 BCAT2 BCL2L11 BCLAF1 BEX1 BHLHE40 BOLA3 BRCA1 BRPF1 BUD31 BZW1 C1orf198 C2 C20orf96 C3orf62 C8A CAGE1 CALCOCO2 CALM3 CCDC13 CCNB2 CCNT1 CD3D CD55 CD99 CDC25B CDC50A CDCA2 CDCA5 CDKN3 CEBPA CENPA CENPE CENPN CERT1 CETN2 CGB2 CHAF1A CHMP2A CHMP4B CHTF8 CLIC3 CLK1 CLU CMPK1 COL2A1 COMMD7 COPRS COPS8 CORO2A COX11 COX17 COX7A2L CPN2 CPPED1 CRIP1 CSTF2 CTNNB1 CTSB CTSH CXCL3 CXCR6 CYC1 CYLC1 CYP21A2 CYP51A1 DAB1 DAG1 DCXR DDAH1 DDIT4 DDOST DDX54 DEK DGAT1 DGAT2 DGKA DHCR7 DHDDS DIABLO DISP3 DKC1 DNAAF10 DNAH12 DNAH14 DNAH2 DPEP1 DPM1 DUSP6 DUSP9 DYRK1A EBP EDN1 EGR4 EHBP1 EIF3CL EIF4A2 EIF4EBP1 EIF4EBP2 EIF5 ELAC2 ELF1 ELOF1 ELOVL6 ENDOG ERH ERLIN1 ESAM EXT1 F12 FABP1 FADD FAM162A FAM78A FAM8A1 FBLN1 FBXO6 FBXO7 FCGRT FEN1 FHIP2A FLVCR2 FLYWCH1 FNTB FTO FZD4 GALNT2 GCG GFOD2 GFPT1 GGCT GLUD1 GLYCTK GNAZ GNB2 GNE GNG5 GPANK1 GPX2 GPX4 GRID2 GRWD1 GSTA3 H1-0 H1-10 H2AZ2 H4C13 H4C3 HADH HAGHL HAPLN3 HDAC4 HES6 HIC2 HINT1 HMGCR HMGCS1 HMOX1 HNRNPUL2 HPRT1 HPS1 HPX HS1BP3 HSPA5 HYOU1 ICA1L ICAM1 ID3 IDH2 IER3IP1 IGFBP1 IL17B IL17D IL22RA1 ILKAP IMP3 IMPDH2 IRF2BP1 ISOC1 ITGB3BP ITIH1 ITPR3 JDP2 KEAP1 KIF13B KIF20A KIF22 KIF2C KIF4B KIFC1 KLF6 KLHL21 KNG1 KPNA2 KRT10 KRTAP1-5 LCN1 LGALS2 LIPA LIPH LMNB1 LOXL4 LRG1 LRMDA LRRTM4 LSS LTAP1 LYPLAL1 MAGED1 MAGI2 MAP2K5 MAP3K11 MAPKAPK5 MBNL2 MCL1 MCM3 MDH1 MED4 MEOX1 MEP1A METAP2 MGAT2 MICB MICU1 MIDN MKI67 MMP15 MPC1 MPG MRFAP1 MRPL13 MRPL17 MRPL36 MRPL37 MRPS18A MRPS18B MRPS27 MSH3 MSH6 MSLN MSRB2 MTDH MTTP MVK MYH10 MYOG MZT2B NAIP NANS NAP1L1 NCK2 NDRG4 NDUFA6 NDUFV3 NEDD4 NFIL3 NHSL1 NINJ1 NIPA2 NLRP7 NMB NMBR NOB1 NOC3L NOS3 NPC2 NPEPPS NPM3 NPY2R NR2F6 NSDHL NUDT17 NUDT3 NUSAP1 NXT1 OAT OR2AE1 OTUD6A P2RY8 PAIP2 PCLAF PCMT1 PCOLCE PCP4 PCSK9 PDCD4 PDCD6 PDGFA PER2 PGRMC1 PHGDH PI3 PIF1 PIK3R5 PIPOX PKMYT1 PNLIPRP2 PNO1 POGK POLR2F POMGNT1 PP2D1 PPM1H PPP1CA PPP1CC PPP1R3C PPP2CA PPP4R3B PPT1 PRDX4 PRPF19 PRPF40B PRR19 PRR5 PSAP PSMA2 PTP4A2 PTPRM PUS7 PWP2 QPRT RAB11FIP1 RABGAP1L RAD54L RALY RANBP1 RAP2A RBMX2 REEP4 RELN REXO4 RFX1 RHOT1 RILPL2 RIOX1 RNF14 RNF43 RPL26 RPL8 RPS12 RPS17 RPS23 RPS24 RPS27 RRM2 RSL1D1 RXYLT1 SACK1F SAMM50 SARAF SAXO5 SC5D SCAP SCARA3 SERF2 SERPINA1 SERPINA11 SERPINA5 SERPINA6 SERPINC1 SERPINF2 SIGLEC14 SINHCAF SIRPD SIRPG SIVA1 SKP2 SLA2 SLC1A4 SLC22A13 SLC25A1 SLC25A19 SLC26A8 SLC29A4 SLC30A3 SLC35D1 SLC37A4 SLC47A1 SLC66A2 SLC68A1 SMARCA1 SMARCC1 SMARCD2 SNCB SNTB1 SNX4 SOAT1 SOBP SP5 SPIN1 SPTLC2 SQLE SREBF2 SSNA1 ST3GAL6 STARD10 STAT3 STK35 STOM SUCLG1 SULT2A1 SUMF1 SURF4 SYAP1 SYNE4 TAAR5 TAP1 TAX1BP1 TBC1D16 TBC1D8 TBX2 TCEA3 TCFL5 TERF1 TERF2IP TEX2 TEX26 TFDP1 TICAM2 TIGD4 TIMM13 TIMP1 TINAG TK1 TLCD3A TLE1 TLN2 TM7SF2 TMC6 TMEM140 TMEM165 TMEM198 TMEM209 TMEM268 TMPRSS9 TNPO2 TOM1 TOMM22 TOP2A TOR3A TPGS2 TPRN TRAM2 TRAPPC3 TRIB3 TRIM44 TRIM52 TRMT10C TROAP TRPV2 TSC22D3 TSC22D4 TSEN34 TSEN54 TTLL4 TTR TXNDC5 UAP1 UBAC2 UBE2R2 UNC93B1 UPK2 VAPB VAT1 VCPIP1 VHL VPS4B WASF2 WDR5 WIPF3 WSB2 WWOX XPO5 YWHAH YWHAQ ZBED1 ZC3H15 ZCCHC3 ZHX1 ZMYND19 ZNF117 ZNF174 ZNF234 ZNF248 ZNF273 ZNF274 ZNF512B ZNF830 ZNF90 ZWINT

Column: pone.0074283.s002.xls-EO_regulations-Unnamed_26
Caption: (fold change greater than1.5, Benjamini-Hochberg multiple testing corrected p-value (BH-p-value) < 0.01) appear in **Table S2**  GEMA BH corrected COE. (XLS)  Click here for additional data file
Genes (656): AASDHPPT ABAT ABHD3 ACAT2 ACER3 ACSL4 ACY3 ADIPOR1 AFG3L2 AGBL2 AGMO AGXT AHCYL2 AHRR AHSG AIFM2 AKIRIN2 AKR1C4 AKT2 ALDH1A1 ALDH1A3 ALDH1B1 ALDH9A1 ALDOC ALG13 ALG5 ALKBH7 ALOX12 ANAPC16 ANGPTL3 ANGPTL8 ANKRD30B ANP32A AOX1 APH1B APLP2 APOA4 APOH ARCN1 ARF3 ARF4 ARHGAP26 ARHGEF2 ARL6IP1 ARL8B ARPC3 ARRB1 ATF4 ATP5F1A ATP5F1B ATXN7L1 AUNIP AURKA AURKB AVPI1 AXL AZI2 B4GAT1 BCAT2 BCL2L11 BCL2L14 BHLHE40 BIK BIRC5 BLOC1S5 BOLA3 BORA BRCA1 BUD13 C19orf12 C1orf54 C20orf96 C3orf62 C8A CALCOCO2 CAPN10 CARD6 CARNS1 CARS1 CBLL1 CBR1 CBR4 CBX3 CC2D1B CCDC184 CCNB2 CCNI CCNT1 CCT4 CD164L2 CD55 CD9 CDCA5 CDH1 CDK14 CDKN3 CDT1 CEACAM1 CELSR3 CENPA CENPE CENPN CEP112 CEP43 CETN2 CFAP36 CGRRF1 CHD7 CHMP2A CHP1 CHTF8 CIRSR CLCN6 CLIC3 CMPK1 CNDP2 CNPY1 COL2A1 COMMD1 COMTD1 COQ7 CORO2A COX11 COX7A2L COX7B CRELD1 CRIP1 CRLF1 CTIF CTNNB1 CTSH CYC1 CYP51A1 CYTH1 DAG1 DAP DBI DCTN2 DDAH1 DDIT4 DEK DENND10 DGAT1 DGAT2 DHCR7 DHRS3 DHRS7 DHRS7B DHX40 DIABLO DIO1 DISC1 DISP3 DKC1 DLK1 DLL4 DLX6 DNAH12 DNAH2 DNAJA3 DNAJC3 DNM1L DNMT3B DPM1 DPYSL2 DUSP6 DUSP9 DYRK1A DYRK1B EARS2 EBP ECI1 EFR3A EIF3A EIF3H EIF4A2 EIF5 ELAC2 ELMO2 ELOVL2 ELOVL6 EMC7 EMILIN2 ENDOG ENO2 ERH EXT1 EYS EZH2 F12 F2 FABP1 FADS1 FAM111A FAM162A FANCL FBLN1 FBXO11 FBXO8 FCGRT FDFT1 FHIP2A FLVCR2 FOS FOSB FRRS1 FUT1 FZD4 GALNT2 GATD3 GFI1B GFOD2 GGT5 GHITM GINS2 GKN2 GMEB2 GNAQ GNAZ GNE GNG13 GNG5 GPD1L GPHB5 GPX4 GRWD1 GSR GTPBP8 GYPC H2AZ2 H3-3B H4C3 HACL2 HADH HDIP1 HECTD3 HEG1 HES6 HINT1 HMG20A HMGCR HMGCS1 HMGN5 HNRNPUL2 HPCAL1 HPRT1 HPX HSD17B12 HSD17B2 HSPA13 HTR3C HYCC2 HYOU1 IBA57 ICA1L IDE IDH2 IDI1 IFT52 IGFBP1 IL17B IL17D IL22RA1 ILKAP IMPDH2 IRF2BP1 ISOC1 ITFG1 ITIH1 JDP2 JPT1 KBTBD3 KCNJ1 KCNMA1 KDM2A KEAP1 KIF21A KIF2C KLLN KLRC2 KNG1 KPNA2 KRT10 KRTAP5-10 LDLR LETM2 LIPA LIPH LMNB1 LMO7 LOXL4 LPCAT2 LPIN1 LPP LRFN4 LRG1 LRMDA LRRC26 LTAP1 LYAR LYPLAL1 MAB21L4 MAP2K4 MAPKAPK5 MARF1 MCL1 MCPH1 MDH1 MED15 MED28 MED4 MEGF9 MEOX1 MGAT2 MGAT4A MGAT5 MGST1 MIDN MKI67 MLEC MMP15 MPC1 MPC2 MPG MRFAP1 MRPL13 MRPL15 MRPL3 MRPL44 MRTFB MSH3 MSH6 MTARC1 MTDH MTMR11 MTTP MVK MYH10 MYLIP MYOZ1 NAPG NARS2 NCKAP5 NDUFV3 NEDD4 NFAT5 NFE2L1 NFIL3 NFKBIE NGLY1 NHSL1 NINJ1 NKX3-1 NKX6-3 NLRP7 NME9 NOB1 NOC3L NOL3 NOP58 NOP9 NOVA2 NPC2 NPEPPS NPPA NR2F6 NSDHL NUAK1 NUDT17 NUP160 NUSAP1 NXPH4 OAT ORMDL1 OSBPL9 OSER1 OTUD6A P2RX4 P2RY8 PAIP2 PANK1 PAQR7 PCBP3 PCLAF PCMT1 PCNA PCOLCE PCSK9 PCYT2 PDGFA PEDS1-UBE2V1 PER3 PEX13 PGRMC1 PHACTR4 PHB2 PHC2 PHGDH PI3 PIF1 PIK3C3 PIK3R5 PIPOX PKMYT1 PKP3 PLAC8 PNISR POLR2F POMGNT1 PPIC PPP1R17 PPP1R21 PPP1R3C PPP1R3D PPP2R3C PPP3R1 PPT1 PRB2 PRDX4 PREPL PROSER1 PRPF19 PRR19 PSMA2 PTP4A2 PTPRK PTPRM PUM3 PYCARD PYGO2 QPRT QSOX1 RAB18 RAB40C RABGAP1L RACK1 RAD51B RALGPS1 RALY RAP2A RBCK1 RBMX2 REPS2 RER1 REXO4 RFC2 RFNG RFX1 RHOT1 RILPL2 RNF111 RNF123 RNF14 RNF187 RNF26 RPA1 RPIA RPL8 RPS12 RPS13 RPS23 RPS24 RRM2 RRP1 RSL1D1 RTCA S100A11 SAA4 SACK1F SAPCD2 SARAF SC5D SCAMP1 SCAP SCARB1 SCD SCFD2 SCNN1A SEPTIN3 SERPINA11 SERPINA4 SERPINA6 SERPINC1 SERPIND1 SERTAD3 SETD7 SFN SGK3 SGPL1 SHANK2 SIAH2 SIRPD SIRT5 SIVA1 SKP2 SLA2 SLC1A4 SLC22A7 SLC25A1 SLC26A6 SLC2A6 SLC33A1 SLC35D1 SLC35F6 SLC47A1 SLC51A SLC66A2 SLC6A8 SLC7A7 SMARCC1 SMIM11 SMIM13 SMIM5 SMO SNAPIN SNCB SNRPB2 SNTB1 SNX14 SNX3 SOAT1 SORD SORT1 SOX12 SOX7 SPAG4 SPAG9 SPCS1 SPPL2A SPRED2 SQLE SREBF2 SSNA1 ST6GAL1 ST8SIA2 STARD10 STMN2 STOM STRAP STX12 SUCLG2 SULT2A1 SUN1 SURF4 SUSD1 SVBP TAAR5 TBC1D16 TCFL5 TCIM TDP2 TENT4B TEX2 TF TFDP1 TFPI TFR2 TGOLN2 TIGD2 TIMM17A TINAG TK1 TKFC TLE1 TLNRD1 TLX2 TM2D3 TM7SF2 TMED3 TMED7 TMEM198 TMEM268 TMEM94 TNFSF13B TNPO1 TNPO2 TOMM22 TOMM40L TOP2A TOR1B TOR3A TP53I3 TPGS2 TRAFD1 TRAM2 TRAPPC3 TRIB3 TRIM13 TRIM17 TRIM21 TRIM33 TRIM4 TRIM44 TRIM52 TRIM71 TRIML1 TRMT10C TRMT11 TRMT61A TROAP TSC22D4 TSEN34 TSEN54 TSN TSR1 TTC21B TTLL4 TTR TUBAL3 UACA UAP1 UBP1 UBQLN4 UBTD1 UHRF2 USP31 USP42 UTP11 VAC14 VCPIP1 VHL VPS29 VSIG10L WAC WDR33 WDR45B WIPF3 WSB2 WWOX XTBD1 YARS2 YWHAB YWHAG YWHAH YWHAQ ZBED11 ZBTB4 ZC3H15 ZFAND2A ZFAND3 ZHX1 ZKSCAN3 ZMYND19 ZNF146 ZNF202 ZNF221 ZNF248 ZNF273 ZNF274 ZNF28 ZNF3 ZNF556 ZNF714 ZNF830 ZWINT ZYX

Column: pone.0074283.s002.xls-EO_regulations-Unnamed_30
Caption: (fold change greater than1.5, Benjamini-Hochberg multiple testing corrected p-value (BH-p-value) < 0.01) appear in **Table S2**  GEMA BH corrected COE. (XLS)  Click here for additional data file
Genes (711): AASDHPPT ABAT ABHD3 ACAT2 ACER3 ACOT1 ACSL4 ACY3 ADIPOR1 AFG3L2 AGBL2 AGMO AGXT AHCYL2 AHSG AIFM2 AKIRIN2 AKR1C4 AKT2 ALDH1A1 ALDH1A3 ALDH1B1 ALDH9A1 ALDOC ALG13 ALG5 ALKBH7 ALOX12 ANAPC16 ANGPTL3 ANKH ANKRD30B ANP32A AOX1 APH1B APLP2 APOA4 APOH AQP12A ARCN1 ARF3 ARF4 ARHGAP26 ARHGEF2 ARL6IP1 ARL8B ARPC3 ARRB1 ATF4 ATL3 ATP1B3 ATP5F1A ATP5F1B ATP6V0A2 ATXN7L1 AUNIP AURKA AURKB AVPI1 AXL AZI2 BCAT2 BCL2L11 BCL2L14 BHLHE40 BICC1 BIK BIRC5 BOLA3 BORA BRCA1 BRK1 BUD13 BZW1 C19orf12 C1orf54 C20orf96 C3orf62 C8A CAGE1 CALCOCO2 CAPN10 CARD6 CARNS1 CARS1 CASK CBLL1 CBR1 CBR4 CBX3 CC2D1B CCDC177 CCDC184 CCNB2 CCNI CCNT1 CCT4 CD164L2 CD55 CD9 CDC50A CDCA5 CDH1 CDK14 CDKN3 CDT1 CEACAM1 CEBPA CELSR3 CENPA CENPE CENPN CEP112 CEP43 CETN2 CFAP36 CGB2 CGRRF1 CHCHD4 CHD7 CHMP2A CHTF8 CLCN6 CLIC3 CMPK1 CNDP2 CNPY1 COL2A1 COMMD1 COMTD1 COPRS COQ7 CORO2A COX11 COX17 COX7A2L COX7B CRELD1 CRIP1 CRLF1 CTIF CTNNB1 CTSH CYC1 CYP51A1 CYTH1 DAB1 DAG1 DAP DBI DCDC1 DCTN2 DDAH1 DDIT4 DEK DENND10 DGAT1 DGAT2 DHCR7 DHRS11 DHRS3 DHRS7 DHRS7B DHX40 DIABLO DIO1 DISC1 DISP3 DKC1 DLK1 DLL4 DLX6 DNAAF10 DNAH12 DNAH2 DNAJA3 DNAJC3 DNM1L DNMT3B DPM1 DPYSL2 DUSP6 DUSP9 DYNLL2 DYRK1A DYRK1B EARS2 EBP ECI1 EFR3A EIF1 EIF2B5 EIF3A EIF3H EIF4A2 EIF5 ELAC2 ELMO2 ELOVL2 ELOVL6 EMC7 EMILIN2 ENDOG ENO2 ERH EXT1 EYS EZH2 F12 F2 FABP1 FADS1 FAM111A FAM162A FANCL FBLN1 FBXO11 FBXO8 FCGRT FDFT1 FEN1 FHIP2A FLVCR2 FOS FOSB FRRS1 FUT1 FZD4 GALNT2 GDF15 GFI1B GFOD2 GGCT GGT5 GHITM GINS2 GKN2 GMEB2 GNAQ GNAZ GNE GNG13 GNG5 GOLGA6A GPD1L GPHB5 GPX4 GRWD1 GSR GTF2H5 GTPBP8 GYPC H2AZ2 H3-3B H4C3 HACL2 HADH HDIP1 HECTD3 HEG1 HES6 HINT1 HLA-F HMG20A HMGCR HMGCS1 HMGN5 HNRNPUL2 HPCAL1 HPRT1 HPX HSD17B12 HSD17B2 HSPA13 HTR3C HYCC2 HYOU1 IBA57 ICA1L IDE IDH2 IDI1 IFT52 IGFBP1 IKBKE IL17B IL17D IL22RA1 ILKAP IMPDH2 IRF2BP1 ISOC1 ITFG1 ITIH1 JDP2 JPT1 KBTBD3 KCNJ1 KCNMA1 KDM2A KEAP1 KIF21A KIF2C KIF4B KLRC2 KNG1 KPNA2 KRT10 KRTAP10-1 KRTAP5-10 KTI12 LCE2B LDLR LETM2 LIPA LIPH LMNB1 LMO7 LOXL4 LPCAT2 LPIN1 LPP LRFN4 LRG1 LRMDA LRRC26 LTAP1 LYAR LYPLAL1 LYST MAB21L4 MAP2K4 MAPK6 MAPKAPK5 MARF1 MCL1 MCPH1 MDH1 MED15 MED28 MED4 MEGF9 MEOX1 MEP1A MGAT2 MGAT4A MGAT5 MGST1 MICB MIDN MKI67 MLEC MMP15 MPC1 MPC2 MPG MRFAP1 MRPL12 MRPL13 MRPL15 MRPL3 MRPL44 MRPS18B MRTFB MSH3 MSH6 MTARC1 MTDH MTMR11 MTTP MVK MYH10 MYLIP MYOZ1 MZT2B NAPG NARS2 NBPF12 NDUFV3 NEDD4 NFAT5 NFE2L1 NFIL3 NFKBIE NGLY1 NHSL1 NINJ1 NKX3-1 NKX6-3 NLRP7 NME9 NOB1 NOC3L NOL12 NOL3 NOP58 NOP9 NOVA2 NPC2 NPEPPS NPPA NR2F6 NSDHL NUAK1 NUDT17 NUP160 NUSAP1 NXPH4 OAT OR2AE1 ORMDL1 OSBPL9 OSER1 OTUD6A P2RX4 P2RY8 PAIP2 PANK1 PAQR7 PCBP1 PCBP3 PCLAF PCMT1 PCNA PCOLCE PCSK9 PCYT2 PDCD6 PDGFA PEDS1-UBE2V1 PER3 PEX13 PGRMC1 PHACTR4 PHB2 PHC2 PHGDH PI3 PIF1 PIK3C3 PIK3R5 PIPOX PKMYT1 PKP3 PLAC8 PNISR PNLIPRP2 POLR2F POMGNT1 PPIC PPP1R17 PPP1R21 PPP1R3C PPP1R3D PPP2R3C PPP4R3B PPT1 PRB1 PRDX4 PREPL PRICKLE4 PRKDC PROSER1 PRPF19 PRR19 PSMA2 PSMC6 PTP4A2 PTPRK PTPRM PUM3 PWP2 PYCARD PYGO2 QPRT QSOX1 RAB18 RAB40C RAB6A RABGAP1L RACK1 RAD51B RALGPS1 RALY RANBP1 RAP2A RBCK1 RBMX2 REPS2 RER1 REXO4 RFC2 RFNG RFX1 RHOT1 RILPL2 RNF111 RNF123 RNF14 RNF187 RNF26 RNF4 RNF5 RPA1 RPIA RPL26 RPL8 RPS12 RPS17 RPS23 RPS24 RPS27 RRM2 RRP1 RSL1D1 RTCA S100A11 SAA4 SACK1F SAMM50 SAPCD2 SARAF SARNP SC5D SCAMP1 SCAP SCARB1 SCD SCFD2 SCNN1A SEC22B SERPINA11 SERPINA4 SERPINA6 SERPINC1 SERPIND1 SERTAD3 SETD7 SFN SGK3 SGPL1 SHANK2 SIAH2 SIRPD SIRT5 SIVA1 SKP2 SLA2 SLC1A4 SLC22A7 SLC25A1 SLC26A6 SLC2A6 SLC33A1 SLC35D1 SLC35F6 SLC44A4 SLC47A1 SLC66A2 SLC6A8 SLC7A7 SMARCC1 SMIM11 SMO SNAPIN SNCB SNRPB2 SNTB1 SNX14 SNX3 SOAT1 SORD SORT1 SOX12 SOX7 SPAG4 SPAG9 SPCS1 SPRED2 SQLE SREBF2 SRP72 SSNA1 ST6GAL1 ST8SIA2 STARD10 STMN2 STOM STRAP STX12 SUCLG2 SULT2A1 SUN1 SURF4 SUSD1 SVBP TAAR5 TAP1 TBC1D16 TCFL5 TCIM TDP2 TENT4B TEX2 TF TFDP1 TFPI TFR2 TGOLN2 TICAM2 TIGD2 TIMM17A TINAG TK1 TKFC TLE1 TLNRD1 TLX2 TM2D3 TM7SF2 TMED3 TMEM198 TMEM268 TMEM94 TMPRSS9 TNFSF13B TNPO1 TNPO2 TOMM22 TOMM40L TOP2A TOR1B TOR3A TP53I3 TPGS2 TRAFD1 TRAM2 TRAPPC3 TRIB3 TRIM13 TRIM17 TRIM21 TRIM33 TRIM44 TRIM52 TRIM71 TRIML1 TRMT10C TRMT11 TRMT61A TROAP TSC22D4 TSEN34 TSEN54 TSN TSR1 TTC21B TTLL4 TTR TUBAL3 TXNDC5 UACA UAP1 UBE2NL UBP1 UBQLN4 UBTD1 UHRF2 USP31 USP42 UTP11 VAC14 VCPIP1 VHL VKORC1 VMP1 VPS29 WAC WDR33 WDR45B WIPF3 WSB2 WWOX XPO5 YARS2 YWHAB YWHAG YWHAH YWHAQ ZBED1 ZBTB4 ZC3H15 ZCCHC3 ZFAND2A ZFAND3 ZHX1 ZKSCAN3 ZMYND19 ZNF146 ZNF202 ZNF234 ZNF248 ZNF273 ZNF274 ZNF28 ZNF3 ZNF556 ZNF714 ZNF830 ZWINT ZYX

Column: pone.0074283.nxml--Unnamed_0
Caption: regulated proteins and gene transcripts reported in the IPA category “Lipid Metabolism” were extracted (**Table 1**)  IPA “Lipid Metabolism” genes and proteins regulated in EvsOHUGO gene symbolCholesterol synthesisACAT2CYP51A1DHCR24DHCR7EBPFDFT1FDPSHMGCRHMGCS1HSD17B7IDI1LSSMVKNSDHLSQLECholesterol and FA synthesisACLYCYB5BDLATSC5DLFA synthesisACACAACOT1ACSL1ACSL3ACSL4ELOVL2ELOVL6FADS1FASNHSD17B12SCDSecretion/Absorbtion of CholesterolLDLRMTTPPCSK9SCARB1SOAT1TFPILipid transportANGPTL3APOA4APOEAPOHFABP1FABP5LIPAOSTALPHASERPINA6SAA4TAG metabolismDGAT1DGAT2PNLIPRP2PNPLA3PL metabolismACER3ALOX12GGT5GPX4LIPHLPIN1LPCAT2PCYT2PIK3C3SGPL1Bile acid biosynthesis and secretionAKR1C4DBINPC2SULT2A1Regulation of lipid metabolismADIPOR1AKT2BRCA1CEBPADLK1IDENPPASCAPSREBF2ZNF202Energy productionATP5A1ATP5BDCIVitamin metabolismALDH1A1ALDH1A3AOX1DHRS3OtherCD9F2GNAQGNEHPXHSD17B2KCNMA1KNG1LPPPHGDHPPP1R3CPPT1PRPF19SCNN1ASERPINC1SERPINE1SMEK2SNTB1STX12SUCLG2TTRWWOXYWHAH
Genes (103): ACACA ACAT2 ACER3 ACLY ACOT1 ACSL1 ACSL3 ACSL4 ADIPOR1 AKR1C4 AKT2 ALDH1A1 ALDH1A3 ALOX12 ANGPTL3 AOX1 APOA4 APOE APOH ATP5F1A ATP5F1B BRCA1 CD9 CEBPA CYB5B CYP51A1 DBI DGAT1 DGAT2 DHCR24 DHCR7 DHRS3 DLAT DLK1 EBP ECI1 ELOVL2 ELOVL6 F2 FABP1 FABP5 FADS1 FASN FDFT1 FDPS GGT5 GNAQ GNE GPX4 HMGCR HMGCS1 HPX HSD17B12 HSD17B2 HSD17B7 IDE IDI1 KCNMA1 KNG1 LDLR LIPA LIPH LPCAT2 LPIN1 LPP LSS MTTP MVK NPC2 NPPA NSDHL PCSK9 PCYT2 PHGDH PIK3C3 PNLIPRP2 PNPLA3 PPP1R3C PPP4R3B PPT1 PRPF19 SAA4 SC5D SCAP SCARB1 SCD SCNN1A SERPINA6 SERPINC1 SERPINE1 SGPL1 SNTB1 SOAT1 SQLE SREBF2 STX12 SUCLG2 SULT2A1 TFPI TTR WWOX YWHAH ZNF202
